Paper: PMC10214248
Gene lists read by software from the paper's tables and supplementary files (Rummagene). Names were converted to human gene symbols, whatever the organism studied; row order is not kept.

Column: v1.xml-Table_3-Kinase
Genes (9): MAPK1, ARAF, MAP2K1, KSR1, MAPK3, KSR2, BRAF, RAF1, MAP2K2
